Gene lists read by software from the paper's tables and supplementary files (Rummagene). Names were converted to human gene symbols, whatever the organism studied; row order is not kept.

Genes (118): ACSF2, PTGFRN, PKN1, CNDP2, MAP4, SLC23A3, ALDH2, AGPAT3, ALDH1L1, LIME1, SLC6A13, SLC30A2, PEBP1, PLG, ALDH6A1, STX3, MGAM, SLC13A3, AGMAT, EPB41L3, FUT6, SLC22A7, GNPDA1, ACAA2, CRYL1, NIPSNAP1, SLC17A1, TLN2, RASSF3, APP, KLC1, SERPINA1, RAB11FIP3, UBE2J1, SLC2A2, ALDH4A1, TMEM192, EHD2, NDUFA12, ORAI2, EDNRA, ACAA1, LGMN, SHMT1, CHI3L2, DCTN2, PRSS8, HK1, CLIC1, SCARF2, DPP8, BIN1, TNR, ACSL1, SLA, HERC5, DEFB1, GRB14, PBLD, SETD3, SAT2, FTL, ACSM3, GCHFR, FRMD6, PGRMC1, ACSS2, MYO5B, PCCB, ABCC6, IL2RB, F2RL1, APOM, PDS5A, SLC5A12, CYP2B6, ALPL, NFS1, COX8A, TIMP1, SLC37A4, CAMKK2, SLC22A4, TPMT, ACAT1, MPRIP, GLYAT, CIDEB, MACROD1, APOH, SLC6A19, GPD1, CES2, PGPEP1, CPNE6, RBM47, EBP, PRR15, PRDM15, HIBADH, CCNL2, PDE7A, C2CD2, ACADSB, AKNA, TSPAN1, KCNJ15, APOE, SLC13A2, VKORC1L1, RASL12, SETD7, GGT6, TMEM174, SMARCD3, TINAGL1, MPP7, ADCY3
Column: 12967_2022_3330_MOESM2_ESM.xlsx-MEblue-Gene_Name
Caption: After application of the criteria of p < 0.05, a total of 4583 and 907**2**  Additional file 2: Supp2-WGCNA color module genes. Detailed gene information form the specific WGCNA color module

Genes (82): STAM2, AOAH, COTL1, PSTPIP2, OTULINL, PIK3R5, LYN, ARHGAP30, EDARADD, TMEM131L, RASSF2, COL6A3, IL2RG, C3AR1, DOCK2, CLEC4A, IFNGR2, PTPRE, ARHGAP9, DHRS7, TRAF3IP3, SNAP23, SECISBP2, NOD2, LYZ, TMC8, IL10RB, SUPT16H, LILRB2, CTSS, NCF2, CD300A, CORO1A, ALOX5, ARRB2, CCR2, CD53, MTMR3, ARPC1B, PLAC8, HCST, ITGAM, PIK3AP1, IRF8, SIGLEC10, CD180, ARHGAP27, CYTH4, BCL2A1, FGR, NAGA, CPVL, BTK, PLEK, GLIPR1, FCN1, NAGK, LCP1, IL21R, MYO1F, PARVG, GNA15, TBC1D10C, MPEG1, CD36, HCLS1, LAPTM5, NFATC3, PTPRC, LSP1, C1QC, RTN1, TM9SF1, HCK, TLR8, TNFRSF1B, LILRA2, CSTA, IL7R, NSUN7, CASP1, VCAN
Column: 12967_2022_3330_MOESM2_ESM.xlsx-MEbrown-Gene_Name
Caption: After application of the criteria of p < 0.05, a total of 4583 and 907**2**  Additional file 2: Supp2-WGCNA color module genes. Detailed gene information form the specific WGCNA color module

Genes (420): JUNB, PSMD4, TP53, ATP6V1C1, CD74, DENND4B, MAP7D1, ARHGEF15, VPS13A, PPP1R15A, DDIT3, SYT4, CDKN2C, VPS37A, BNIP3L, PFKFB3, RGS10, SMAD7, HSP90AB1, TTC31, PDHB, CRISPLD2, NUP93, RDX, UAP1, AGTR1, SLIT3, ANO6, ADIPOR2, SNX17, SLC2A3, TIMM17B, CD274, RBBP6, SIPA1, PSMB9, IFNAR1, TNFSF12, KCNMB1, STIMATE, JPT1, CFL1, RNF20, ZEB1, JUND, TRAK1, DNTTIP2, STIP1, NBR1, B3GNT7, AMOTL1, TNFRSF4, PEAR1, GLB1, SRF, YIPF3, ITPKB, CCT8, ZMYM5, CACNA1E, DAG1, PRR14, NFKBIZ, ZC3H15, PRMT5, SCAMP3, BZW2, GJD3, BAIAP2, SH3BP2, MMRN2, FOXS1, SOCS3, IL15RA, ARRDC2, VEGFC, TBC1D5, FLNA, NRIP2, NAMPT, CCDC85B, BTG2, PAPPA2, MT1M, ANKRD33B, IGDCC3, FXR1, LRPAP1, SCAMP1, SIGMAR1, COPB2, GSPT1, BOLA1, ZSWIM6, ZNFX1, ACTR1A, PPM1F, RNF41, SP110, CRIP1, ZNF398, ZFP90, CHMP4A, PARP16, NRP1, GSTM5, ZNF350, SNTB2, TMEM186, TSC22D3, SLCO3A1, BMP2, BLTP3B, SEMA4D, CYSLTR1, TASL, MAP4K4, TNIP2, FGL2, PHF13, CPNE2, HSDL1, EMP3, FERMT3, INPP1, TMEM11, LYRM7, MEF2A, MAEA, TRIM2, GDF15, CSRP2, TNFSF10, TSPO, FOSL2, MT2A, AP2M1, TMSB10, GNAI2, TGFBR2, CLEC4E, EEF2, SLC43A3, RAB20, EHBP1, ZC3H6, EHD3, IER3, CYFIP1, ELOVL1, ORMDL2, JMJD6, DNPEP, E2F3, ARL13B, CKS2, DNMT1, SCARF1, TMF1, GNAS, XRCC5, COL4A2, RGS2, HLA-DPA1, EXOC4, CSPP1, SLC30A7, BEX4, ABHD12B, TNIP1, TWF2, ADAM12, FEM1C, GSDMD, TXNIP, EPB41L2, CEMIP2, LGALS3BP, ARPC2, STK10, TMBIM1, NUB1, RSBN1, PYGB, CEBPB, IKBKE, FOXO3, JUN, PTRH2, TGFA, KLF4, MARCKSL1, PDIA6, GABARAPL1, BTN2A2, OLFML1, CEBPD, TRPV2, CROT, PISD, MOV10, PZP, NKIRAS2, PPCDC, NLRP1, EDF1, PTTG1IP, VIPR1, NEDD9, LOXL2, GABRE, FOS, IL18BP, NHERF2, EGFL7, EZR, KDELR2, BAG3, APOLD1, CAMK1, EGR3, KAT2A, COL3A1, HSPA8, TSC22D1, SLC20A1, LIMS2, HSPA1A, IFRD1, ETV3, RGS12, CDC123, DLGAP4, TOB1, DNAJB4, FXYD5, PPM1K, PDZD8, TRIOBP, CITED2, LASP1, IK, UNG, IL16, IDI1, PGLS, EMP2, SLFN5, MEGF9, ICMT, PRPF38B, TSPAN7, MT1G, SATB1, ZFP36, REV1, USP28, ALDH18A1, HLX, ZYX, MT1F, DNAJA1, GIMAP7, FXR2, WDR1, MCL1, RNPEP, PRDM1, RARA, MAN1B1, TSPAN17, C6orf89, MRC2, RWDD2B, DUSP22, ZNF800, FAM110A, RCSD1, TCF15, ZDHHC3, USP25, TENT5A, ATXN7L2, ADAR, CDV3, FAS, ENG, MRPS18A, EIF4G2, PECAM1, MYEF2, RLF, CLK1, GRN, NOSIP, PPID, SNRNP70, LBH, HSPA6, BUD31, ZFP36L1, IL6R, RNGTT, MAFK, ST13, SOX18, PARD6A, TGFB1, ARHGEF6, LPCAT1, NUDT16L1, TNFAIP3, CD14, ATF3, ZBTB43, ZDHHC7, BCL10, ZNF341, PRDM11, HDAC1, GIMAP6, FBN1, KIF9, CXCL10, PITPNA, PREX1, ENY2, PKP4, GMFG, PIAS1, CDIPT, TMCO6, APOL3, DYRK1A, RUSC1, PRAF2, HDAC3, JMJD1C, TMEM160, PPIL2, CDC42BPB, TNFRSF12A, NR4A1, IFI27, CWC22, RASIP1, MAP2K1, TERF1, TMEM141, MTMR12, ADARB1, GBP4, RIN2, BCL6, ITGA5, STAT2, COL4A1, YPEL3, CAP1, EXOC3L2, TCP1, PSMC3, IKBKB, ERG, BMF, CDR2L, MRFAP1, TMEM140, KBTBD7, MPZL1, KLF2, NOTCH1, LFNG, MAP2K3, CASZ1, ZNF146, AFF1, UGCG, SLC16A7, ZMIZ1, CPA3, LDLRAP1, SIK2, GBP1, MYO9B, PSMC5, PPP1R3B, ID3, MAPK1IP1L, ASAP2, PTPN1, SYT9, MRPS14, BHLHE40, TUBA1A, HLA-C, MT1X, IQSEC1, ATXN7, MICALL1, RILPL2, PIK3CB, IER2, MYL6, FNDC1, GNAI1, CARD8, PFN1, TRIM25, ZNF710, PLXND1, PEX5, SAT1, DEAF1, ELK1, DNAJC30, MYD88, PDE4B, CCNY, ATP2A3
Column: 12967_2022_3330_MOESM2_ESM.xlsx-MEturquoise-Gene_Name
Caption: After application of the criteria of p < 0.05, a total of 4583 and 907**2**  Additional file 2: Supp2-WGCNA color module genes. Detailed gene information form the specific WGCNA color module

Genes (1118): AIRE, TRPT1, DGCR8, SLC16A1, EEIG1, ELN, DDX5, CARHSP1, KCTD21, RTL5, HEATR6, ST8SIA4, GFER, BCL7B, TRAPPC1, TNS3, POLR2B, OAS1, QTRT1, DNAAF4, CORO6, SOX12, RPH3AL, TMEM87A, ZNF609, ZRSR2, PPM1A, NID1, CHRNA2, ARID4A, NHP2, SSH1, BRD9, SERPINB10, SNAPC3, FILIP1L, OGDH, TPD52L2, MINPP1, GLTP, ZSWIM1, SHANK1, PLAGL1, PLCB1, SNF8, TMEM184B, TAS2R4, RIC8B, ASH2L, TESK2, CSTF2, SNRPD3, REST, DENND11, DDX27, UBE2C, NCAPH2, WDR17, PAFAH1B3, DUSP11, ASCC1, RETSAT, PRKCI, TMEM125, RSRC1, UQCRB, RBM34, ZNF839, PDAP1, DDX56, C1orf122, ADCK5, PHF19, PDE4C, ODF1, POLR1G, CASP8, KARS1, FAM120B, APRT, PXMP4, VANGL1, GATAD2B, M6PR, THOP1, CRK, GCNT2, SP140L, CMTM5, C7, HLTF, CDADC1, TOP1, CLINT1, KLHL32, RIOK1, ZNF479, CD46, NFRKB, ITGAE, GNL2, ARL2BP, ABCA8, STMN1, CISD3, KCNG1, CSF3R, RBM27, WWOX, MRPL35, FMNL1, CTDSP2, CST7, RAD51AP1, KCTD7, EWSR1, ARMC5, TMIGD2, EIF3D, PARG, INTS6, H2AJ, SLBP, USP15, NOS1AP, SEMA3D, RAB11FIP4, RALY, GOLGA8A, HNRNPM, HOMEZ, PLXNA3, ZDHHC18, PGP, HNRNPCL1, VIM, TBCB, PPME1, PGBDF, CTCF, CNBD1, STXBP2, SLC35B4, RPS3, TERF2, SLC12A9, R3HCC1, SAC3D1, BAG5, COQ7, TEP1, ZNF282, TMEM147, SCARB2, NOB1, ARHGAP19, DHCR24, TSR2, INTS5, FUCA1, RCAN3, ACTR1B, FUZ, MRPS7, HIF1A, RBCK1, TRIP12, SNX27, KLF16, ZNF148, PDCD7, FURIN, NFAM1, CHMP1A, IFIT3, ZNF211, KLHL6, PIGS, TMEM219, DHX33, TRIM10, ATRN, GAS7, SH3KBP1, TCF25, PLXNA1, PBX2, PMM1, UTP14A, RWDD3, COMMD4, VPS26C, SAMD1, SDF4, INTS11, H2AZ1, TEC, CAPZB, CRTC3, CHMP6, ITGB8, GNB2, ECRG4, ANXA9, PANK4, SLC5A3, ENC1, RBM43, S100A8, LAT2, RPP14, FCGR2B, MRPS5, ADH5, DNASE1L1, DISP1, FRY, ARHGDIA, PPP6C, COQ10B, HDDC2, ANO10, ATG4D, FOXP1, PLXNB2, PRELID2, SON, LLPH, STARD4, FBLN1, PRPSAP2, LIMK1, CCM2, IGF2BP3, CNIH2, MED13L, H1-4, NUP42, MMP26, ZNF329, CREB3L2, HTR1B, TET3, UIMC1, STK17A, BIRC2, UBA1, NKX2-5, NDRG3, CEP63, SEC23B, FGF23, PCBP1, SDK1, VPS13B, SLC7A6OS, DIS3L2, ARFRP1, PSMC3IP, WDR74, ARID1B, IL27RA, PLA2G1B, STN1, TMED3, CBX4, UBE2J2, CEP70, MAMDC4, TLR10, HLA-E, VPS39, CYP2A13, APBA3, HMG20A, PARP9, TMEM143, TAF4B, SLC6A16, APOBEC3G, CXorf38, SIGIRR, AHR, OLFML2B, BOP1, RNF26, NKIRAS1, NUDT18, MED26, CYLD, SACK1D, SERTAD2, THBS1, ANKDD1A, ATXN3, EARS2, ZNF506, ILRUN, CMTM1, BRWD3, ATP5ME, ITPA, MIA2, RARB, VILL, BMAL1, DHX8, GZMH, TRIM33, SNX2, SETD2, GRAMD1A, ST6GAL1, GAMT, FKBP15, UBP1, ASRGL1, HDHD5, TNNI2, B3GALNT2, CDK8, RPL4, CUL1, PARP12, NGRN, SHFL, KRTAP5-9, C12orf57, PRKAR2A, TMEM59, YTHDC2, RAF1, HNRNPU, MKNK2, YLPM1, CTSC, MISO1, EPS8L2, HCFC1R1, FCHSD2, NT5C2, CTDSP1, NEFL, YPEL2, TRIM44, ARPC5, HECA, EXOSC7, LPAR5, ANP32A, NOP16, SRGAP2, DNA2, EIF2B5, CRCP, ZBTB47, ALPK1, RIBC1, IRF9, KLF13, ZKSCAN1, RHOF, GNE, TUG1, SEC24C, POLR2G, ARIH1, SLC2A8, FRYL, NADSYN1, KIF7, ZNF23, SLC37A3, TBC1D17, HESX1, CPSF3, PHC2, CST11, CA10, CDYL, DNAJA2, PPM1G, ANXA11, TPST2, SYNJ2BP, LIMD2, HDC, HOXD4, GPR12, NKAP, PRPF19, CDCA4, PI4KA, NDUFA10, SLC25A36, PAX5, KATNIP, ZNRF3, SEC61G, ATF7IP2, NCOA1, MEA1, CALR, TES, PPP1R11, RPS19BP1, SDHC, SEMA4A, PATL1, SFXN4, EPB41, CACNA1C, GPN2, PGM5, GALNT2, TOR1B, LRG1, MYBBP1A, MED22, RIC8A, NPC2, SCNN1A, SNX19, FIBP, HIC2, WDR77, IFI35, KRTCAP2, PALM, PYGM, HDAC5, NR1H3, ARFGAP1, SCRIB, GMDS, AGAP1, CHERP, RHO, MTCH1, ATP6V1D, TMEM187, POLDIP3, GPR68, AOX1, ZNF740, TJAP1, KLHL27, CCL19, FOXN2, SLC38A10, ZNF670, TUT1, GRIPAP1, TTYH3, WDR33, ARHGAP15, PEMT, INPP5D, STK3, TBL3, ARHGEF2, LSM11, NPLOC4, LAMP1, DYNC2H1, TBCA, EIF6, PLAUR, HERC1, PPP4C, HMX1, DYNC1LI1, TPRG1L, DAPK1, PSEN1, SERPINF1, ETS1, GPR78, TMEM167B, MAML1, CD81, NFE2, GCNA, LTC4S, EGF, SLC35A2, CDC5L, INSIG2, TMEM161A, CUL4A, POLR2E, IPMK, RPS6KA3, ARHGEF18, SEMA4C, MYOD1, NDUFB9, WDR48, GABRP, MKNK1, GPR135, LRRC47, ALOX15B, SKIL, SEC16A, MRPS11, PTCD2, MPST, YEATS2, API5, GALNT10, SLC35H1, ZNF274, ISG15, FMO3, ANKZF1, PSMB3, DCTN3, LPAR2, HMHB1, NADK, CNPY4, BBS4, RNF10, DDX31, UPF3B, DHX16, TNFAIP2, MMGT1, N4BP2, RAB11A, SPEM2, SMC3, TUFM, BST1, ZNF674, PRELID1, SRP68, UBXN4, SDCCAG8, PGM1, TMEM158, DMAP1, DPYSL3, CREB1, PITPNM1, BACE2, IER5L, INPP4A, XYLT1, TRAFD1, TAF15, CRELD1, TRIM21, DENR, DRD2, WRNIP1, CUTA, ZC3H7A, FANCD2, VPS72, TTLL1, TTC39C, EDAR, PIGU, TUB, TSNARE1, ABHD14B, POLR1C, CIAO1, STAT5A, NRSN1, NUP188, FN3K, IL6ST, ESR1, MRPS16, TCF20, RP1, SLA2, THAP11, ANKRD28, LCMT1, ASB4, LCOR, ERCC6, MYL6B, PEX26, CSTB, PSMD13, LRIG2, ARPC1A, OAS2, FGD3, RRAGD, PITRM1, BLTP2, SEPHS1, ADAM9, AIF1, PLEKHG5, ART4, MAPK11, CCDC146, SHCBP1, HGF, PDE8A, FIBIN, MED12, WBP4, CD7, PIP5K1A, TMEM129, SMARCC1, NCF4, ZSCAN5A, COMT, TOM1L2, ATP6V0A1, ZNF133, SLC1A5, IDH2, IRF1, ZDHHC6, CCAR1, STAT6, MTMR6, ATXN10, ATF6B, DHX38, HLA-B, SLC67A2, KRT10, ENTPD2, KBTBD2, URM1, HSPA2, NDUFB7, LILRA5, CPNE1, DMWD, PTGIR, PTRH1, BCL9L, PAX9, RASA3, NCAPD3, DDOST, PPP4R1, LAMA4, VPS53, TOMM22, ZNF625, TMEM216, CASP4, RANBP2, LPAR1, FAM169A, CLIP3, RO60, HERC2, HSD3B7, RABEP1, ERGIC1, BAZ2A, YWHAH, ISG20L2, GBGT1, NFKBID, RNF121, PSMC4, BTBD7, EIF3L, LRRC37B, NME7, DGAT1, MCRS1, MAP7D3, CCNB1IP1, PPM1M, SULT1B1, NDRG1, STARD6, PLEKHA6, PRR11, RPS11, FAM241B, SPOCK2, HEXB, NXF1, NICOL1, FRMD3, SIGLEC1, GPRC5C, VBP1, PPT1, CMAS, MEOX1, TRIM32, PRMT7, SRPK3, KIF17, SLC25A45, LRATD1, PGS1, ARF4, ATG4C, CLDN14, EDC4, FUT4, AANAT, PSMC2, HCRTR1, RNPEPL1, ITGA9, GAS6, TUBGCP6, KIF1C, FCGR3B, PMVK, MIF, BRD3, MBOAT7, SKI, HEXA, CBX3, NOAZFP, BBLN, DOCK7, PLEKHM2, PAPSS1, CEP43, SVIL, FAM20C, ABR, H3C3, MAPK15, DUSP18, EPB41L4A, FTSJ3, ZKSCAN4, SSB, UROD, ILF3, ULK4, PIN4, XYLT2, BANP, PAK1, AKTIP, CUEDC2, NT5DC1, SUMO3, ZNF561, WDR46, TTF1, DVL3, ZNF512, SYCE1, FCER1A, PCM1, CENPH, CEP152, SPMIP6, KDELR1, IRAG2, REX1BD, UBAP1, MAP3K9, AMIGO2, PURA, LIMK2, BCAP31, SIL1, SLC5A6, GDI1, ARRB1, C1orf35, L3MBTL2, SPTAN1, HS3ST3B1, CLCN4, CD226, TAF3, CDKN2D, NENF, CA11, ANO5, VPS33B, SLC35A5, ANAPC11, METAP2, MEI1, CHMP2B, SNCA, HPCA, SSR4, AARS1, ZNF257, PPM1B, NCAN, GGT5, ZFYVE27, RNPS1, ZC3H7B, UTP23, CCL5, TAP1, CCDC125, SCARA5, FARS2, NHERF1, MYOF, DEDD2, SEC31A, SENP5, DCTN5, MRPL51, SNX8, C2orf72, GPC1, RTN4, TIAL1, ABCC8, NME3, PRMT2, FOLR2, ZNF573, ARHGEF7, P2RY4, FAM120C, GCLM, PPIL4, SLC27A5, UBE2G1, TIMM13, RGL2, RASSF4, ING4, FMC1, RAPGEF1, WDR75, C1orf105, ARL3, OGFOD2, CHIC2, UBLCP1, ILK, ZCCHC2, STYXL1, ZNF44, TLCD3B, ATP5MC2, MRPL55, MED19, KRABD5, PRF1, DYDC2, PSMB4, CAPNS1, BST2, REEP3, IMP3, HNRNPF, PMEPA1, FAM89B, NCK2, CREB3L1, MEGF8, SYF2, ATP6V1G1, RPL36, ZNF557, PARP8, EPHB2, LGR4, NFIX, GPR37, ZNF250, SLTM, ID1, VKORC1, SLC39A3, SGCE, ZNF140, KIF3B, NEUROD2, TMUB1, ELOVL5, USP32, GPR32, ATP5F1D, LMBR1L, HNRNPA2B1, ZNF559, CCT3, SESN2, IFI27L2, MAML2, ATP10D, ADSL, PPP1R12B, ARX, SEC24D, CRHR1, GPX7, NLGN4Y, CBX6, FBXW5, SLC16A3, ANXA1, ATP6V0D1, PAGE5, SLITRK1, PLEKHJ1, DPF2, KCNC3, ASXL2, CREB3, CSK, GDF11, NSUN3, CNP, SETD1B, LRFN3, CANT1, DGKA, ARSK, MED14, RAD23B, ALKBH5, SLC4A3, CARD16, USP46, CHD9, LMOD1, CACNA1B, SPATA13, TMEM43, ZBTB7B, RPGR, MANBA, AP2B1, MPI, C2CD2L, MAP2K5, JAG1, HOMER3, MDM2, PPFIBP2, ATXN1, CEP350, TMEM151A, TRIM37, MAGED1, MVK, TCHP, MME, SCARB1, PIH1D1, LAMA5, TARBP2, MAST3, GAB3, CPN2, MBD3, CD37, PIAS2, METTL1, ABCG1, TRAPPC5, UTP6, REG1B, ZNF511, RPN2, RPLP2, LRRC36, IRAK1BP1, RNF216, TARS3, SMARCB1, FEM1A, RTN3, VARS2, POLH, PHYHD1, C2orf76, TOR1A, ZNF280B, NTHL1, C1orf159, CCDC127, TOMM6, CD2BP2, MATN4, TMEM208, WBP2, TSPAN4, SFI1, DMXL2, PLD3, FGFBP3, NOM1, ZNF746, PPP1R3F, NFKB1, CCNE1, PIAS4, INTS12, MAX, TRMU, ALDH16A1, COPS7A, MX2, ZNF564, TNPO3, NCOR2, ZNF581, CARD9, SEMA4F, ATP1A3, STARD3, PIGG, COMMD7, PFDN2, TADA2B, ZNF500, CPSF1, SPAG16, PACRGL, TBX1, ZNF428, PIK3CA, TRAPPC6A, PTDSS2, NDUFA7, TTC23, PLAAT5, UBXN7, ATG3, DAGLA, ADRA2C, IL38, NME6, SLIT1, TM6SF1, SAAL1, SLC4A2, SCP2, IRX5, DBR1, PPP1R7, DGKQ, CDK4, GP9, AFG3L2, FANK1, RHOT1, AASDH, FBXL13, ITPR2, CDC14B, ADNP2, CGA, STK38, DPM3, HAPLN3, APH1A, ARHGAP17, NSL1, BRD2, USE1, SLC17A5, B2M, MTA1, FAM177A1, SNW1, PRPF31, PRRT3, MAD2L2, FKBP7, SUMO1, COPS5, CAPG, KIAA0513, RHBDL3, ZSCAN21, ZBP1, ARHGEF5, CDKAL1, ACTC1, CTSZ, SLC11A2, PYCR2, IRGC, TSPYL1, MLLT11, FLOT1, SSBP1, PAK4, UBXN6, LRP3, ZNF407, RAB11FIP2, FLII, HERPUD2, TBC1D25, CLPTM1L, SNUPN, BRPF3, PRRT2, KHSRP, GOLPH3, KEAP1, COX5A, IQGAP2, EIPR1, CROCC
Column: 12967_2022_3330_MOESM2_ESM.xlsx-MEgrey-Gene_Name
Caption: After application of the criteria of p < 0.05, a total of 4583 and 907**2**  Additional file 2: Supp2-WGCNA color module genes. Detailed gene information form the specific WGCNA color module

Genes (37): RPS24, DDX49, DNAJB12, TMEM9, FSCN1, ATP5MJ, RPL36, EDARADD, HNRNPH1, RPLP0, MTSS2, TTLL13, NDUFV3, DCAF6, EEF1G, CDV3, MRPL34, EIF1, TRIM28, PSME2, TBC1D25, TPM1, AHNAK, COL5A1, TMEM258, ENO1, U2AF1, NGRN, RPL28, FDFT1, SET, C6orf62, SPTAN1, NPTX1, VAPB, SUN1, ZNF217
Column: 12967_2022_3330_MOESM6_ESM.xlsx-miRNA-circRNA-geneName
Caption: about lncRNA-miRNA-mRNA network and mRNA-miRNA-circ-RNA network are shown in Fig. 7A, B (Additional file **6**)  Additional file 6: Supp6-ceRNA network. Detailed mRNA, miRNA and cirRNA gene information of the ceRNA network

Genes (6): NRP1, GAPDH, ORMDL2, ST13, COL4A1, PKP4
Column: 12967_2022_Article_3330.nxml--Target_name
Caption: ABI StepOne PlusTM real-time PCR system. The Relative mRNA expression was calculated using the **2**  Primer informationORMDL2NRP1COL4A1ST13PKP4GAPDH

Paper: PMC8966267 (part 2 of 2)
